Gene lists read by software from the paper's tables and supplementary files (Rummagene). Names were converted to human gene symbols, whatever the organism studied; row order is not kept.

Genes (11): ATG10 WIPI1 PIK3C3 ULK1 ATG13 ATG5 ATG12 ATG3 RB1CC1 ATG7 ATG14
Column: kaup-11-01-1003478.pdf-1-Unnamed_0

Genes (11): ATG13 ATG14 BECN1 RB1CC1 ATG12 ATG10 ATG3 ULK1 ATG5 PIK3C3 ATG7
Column: kaup-11-01-1003478.pdf-1-Unnamed_1

Paper: PMC4502811
